Paper: PMC8795249
Source: Rummagene, which extracts columns of genes from supplementary tables. Genes are given as human symbols even where the study used another organism, and not in the table's order.

Column: 13568_2022_1348_MOESM1_ESM.docx-1-Fraction_No
Caption: In primary screening, **1**  Additional file 1. Additional datasets of figures and tables supporting conclusions of this article includes in additional information
Genes (5): F5, F3, F2, ATP5PF, F7
